Paper: PMC10789183
Gene lists read by software from the paper's tables and supplementary files (Rummagene). Names were converted to human gene symbols, whatever the organism studied; row order is not kept.

Column: v319.xml-Table_1-Gene; v319.xml-Table_2-Gene
Genes (6): MCM10, GINS4, GINS1, MCM4, POLA1, POLE2
